Paper: PMC13670707
Gene lists read by software from the paper's tables and supplementary files (Rummagene). Names were converted to human gene symbols, whatever the organism studied; row order is not kept.

Column: 13059_2026_4114_MOESM2_ESM.docx-0-Gene_symbol
Genes (8): BUD13 APOA4 APOA5 APOE ZPR1 APOC3 CETP LPL
